Paper: PMC12852012
Source: Rummagene, which extracts columns of genes from supplementary tables. Genes are given as human symbols even where the study used another organism, and not in the table's order.

Column: Table1.xlsx-Supplementary_Table_1-Supplementary_Table_1_Primer_information_for_the_genes_in_this_study
Genes (40): ADGRG3, ARG1, BMX, CD3E, CD7, CKAP4, DACH1, ERFE, FAM20A, FCAR, FGG, FLOT1, GAPDH, GNS, GPR84, GRB10, GYG1, HGF, HK3, IRAK3, KCNE1, KIF1B, MKNK1, MMP8, MS4A4A, MT1M, OLAH, PCOLCE2, PFKFB2, PRKACB, PRTN3, SERPINB1, SMPDL3A, SORT1, SUCNR1, TLR5, TMSB4X, TMT1B, UGCG, ZNF404

Column: Table1.xlsx-Supplementary_Table_2-Supplementary_Table_2_Univariate_logistic_regression_analysis_for_identifying_characteristics_that_discriminate_sepsis_from_healthy_controls
Genes (198): ABHD2, ACER3, ADAM9, ADAMTS3, ADGRG3, AGFG1, AIM2, ALPL, ANKRD22, ANXA3, ARG1, ASPH, ATP6V1C1, ATP8B4, B3GNT5, B4GALT5, BCAT1, BCL2A1, BCL6, BMX, BST1, C3AR1, CA4, CARD6, CCNA1, CCR9, CD163, CD177, CD274, CD59, CDA, CEACAM1, CEBPD, CENPK, CEP55, CHIT1, CKAP4, CLEC4D, CLEC5A, CPEB4, CR1, CRISP3, CTSD, CYP1B1, DAAM2, DACH1, DSC2, DTL, DYSF, ECHDC3, EMILIN2, ENTPD7, ERFE, ERLIN1, F5, FAM20A, FAM89A, FAR2, FCAR, FCGR3B, FFAR2, FFAR3, FGD4, FGG, FKBP5, FLOT1, FLOT2, FNDC3B, FPR2, G6PD, GALNT14, GAS7, GBA1, GCLM, GGH, GNS, GPR84, GRB10, GYG1, H2AC7, H2BC5, H4C8, HBA1, HGF, HIP1, HK3, HMMR, HP, HPGD, HPSE, HSPA1A, IL18R1, IL1R1, IL1R2, IL1RN, IRAG1, IRAK3, ITGA7, ITGAM, KCNE1, KIF1B, KREMEN1, LCN2, LILRA5, LILRA6, LIN7A, LRG1, LRRN1, LTB4R, LTF, MAN1A1, MANSC1, MAP2K6, MAP3K20, MAPK14, MCTP1, MCTP2, MGAM, MGST1, MKNK1, MMP9, MS4A4A, MT1M, NAIP, NLRC4, NRN1, NSUN7, OLFM4, OPLAH, ORM1, OSCAR, PADI4, PCOLCE2, PDGFC, PFKFB2, PFKFB3, PGLYRP1, PGS1, PIK3AP1, PLSCR1, PLXNC1, PPP1R3D, PRC1, PRDM5, PRKACB, PRKCD, PRTN3, PRUNE2, PSTPIP2, PTX3, RAB13, RETN, RGL4, RGS2, RPL39, RPL41, RRM2, SAMSN1, SEMA4A, SERPINB1, SERPINB10, SERPINB2, SHOC1, SIGLEC5, SIGLEC9, SIPA1L2, SLC26A8, SLC28A3, SLC2A14, SLC2A3, SMPDL3A, SOCS3, SORT1, SPTLC2, ST6GALNAC3, SUCNR1, SULT1B1, TDRD9, TLR5, TMEM45A, TMSB4X, TMT1B, TNFAIP6, TP53I3, TSHZ3, TSPAN2, TSPO, TTK, UGCG, UHRF1, VNN1, VSIG4, VSTM1, WDFY3, WFDC1, WSB1, ZDHHC19, ZNF404

Column: Table1.xlsx-Supplementary_Table_3-Supplementary_Table_3_Univariate_logistic_regression_analysis_for_identifying_characteristics_that_discriminate_sepsis_from_other_diseases
Genes (200): ABHD2, ACER3, ADAM9, ADAMTS3, ADGRG3, AGFG1, AIM2, ALPL, ANKRD22, ANXA3, ARG1, ASPH, ATP6V1C1, ATP8B4, B3GNT5, B4GALT5, BCAT1, BCL2A1, BCL6, BMX, BST1, C3AR1, CA4, CARD6, CCNA1, CCR9, CD163, CD177, CD274, CD59, CDA, CEACAM1, CEBPD, CENPK, CEP55, CHIT1, CKAP4, CLEC4D, CLEC5A, CPEB4, CR1, CRISP3, CTSD, CYP1B1, DAAM2, DACH1, DSC2, DTL, DYSF, ECHDC3, EMILIN2, ENTPD7, ERFE, ERLIN1, F5, FAM20A, FAM89A, FAR2, FCAR, FCGR3B, FFAR2, FFAR3, FGD4, FGG, FKBP5, FLOT1, FLOT2, FNDC3B, FPR2, G6PD, GALNT14, GAS7, GBA1, GCLM, GGH, GNS, GPR84, GRB10, GYG1, H2AC7, H2BC5, H4C8, HBA1, HGF, HIP1, HK3, HMMR, HP, HPGD, HPSE, HSPA1A, IL18R1, IL1R1, IL1R2, IL1RN, IRAG1, IRAK3, ITGA7, ITGAM, KCNE1, KIF1B, KREMEN1, LCN2, LILRA5, LILRA6, LIN7A, LRG1, LRRN1, LTB4R, LTF, MAN1A1, MANSC1, MAP2K6, MAP3K20, MAPK14, MCTP1, MCTP2, MGAM, MGST1, MKNK1, MMP8, MMP9, MS4A4A, MT1M, NAIP, NLRC4, NRN1, NSUN7, OLAH, OLFM4, OPLAH, ORM1, OSCAR, PADI4, PCOLCE2, PDGFC, PFKFB2, PFKFB3, PGLYRP1, PGS1, PIK3AP1, PLSCR1, PLXNC1, PPP1R3D, PRC1, PRDM5, PRKACB, PRKCD, PRTN3, PRUNE2, PSTPIP2, PTX3, RAB13, RETN, RGL4, RGS2, RPL39, RPL41, RRM2, SAMSN1, SEMA4A, SERPINB1, SERPINB10, SERPINB2, SHOC1, SIGLEC5, SIGLEC9, SIPA1L2, SLC26A8, SLC28A3, SLC2A14, SLC2A3, SMPDL3A, SOCS3, SORT1, SPTLC2, ST6GALNAC3, SUCNR1, SULT1B1, TDRD9, TLR5, TMEM45A, TMSB4X, TMT1B, TNFAIP6, TP53I3, TSHZ3, TSPAN2, TSPO, TTK, UGCG, UHRF1, VNN1, VSIG4, VSTM1, WDFY3, WFDC1, WSB1, ZDHHC19, ZNF404
